Paper: PMC10592456
Source: Rummagene, which extracts columns of genes from supplementary tables. Genes are given as human symbols even where the study used another organism, and not in the table's order.

Column: NIHMS1912770-supplement-6.xlsx-Gene_KO_Guides_and_Primers-Gene_Target
Caption: from edited and control cells using 10 μM primers specific to each targeted locus (**Table S5**)
Genes (20): IGFBP2 MX2 BCL2L14 IFITM2 IFI27 CCR5 TRIM5 LAP3 HM13 CD19 SP110 CXCR4 IFI16 IFITM1 CMPK2 UBE2L6 PHF11 CCDC92 IRF9 APOBEC3A

Column: NIHMS1912770-supplement-5.xlsx-Table_S4-Unnamed_1
Caption: likely to arise as donor-specific artifacts. Therefore, from the list of 56 top-scoring genes (**Table S4**)
Genes (54): TAPBP L3MBTL3 MYH7 ZNF221 LAP3 IFITM2 TMEM255A PLAT DGAT2 IFITM10 ZKSCAN7 GOLM1 WDFY4 CD274 HM13 PDCD1 BMF CLIC5 B2M EBI3 TRIM25 SAMD4A UBE2L6 ZNF285 OASL CD38 TLR7 TMEM244 NR4A2 SP110 IL15RA IRF4 XCL1 ZNF485 SEPTIN4 TPST1 SEMA7A MYOF SOCS3 BST2 IGF1 IFITM1 KCTD14 DRC4 ELOVL7 HEG1 IGFBP2 IL18RAP BATF PODXL CCDC92 NLRC5 NR4A3 PHF11

Column: NIHMS1912770-supplement-3.xlsx-CD4-ISG_Library_Genes-Gene
Caption: guides as controls. The final “CD4-ISG” library targets 555 ISGs represented across 4,579 guides (**Table S2**)
Genes (534): OSM TMT1A LAP3 ANKIB1 RTCB FRMD3 JUN NEURL3 LZTS3 ETV5 RBMS3 PARP14 DOP1A RASGEF1B ZNF132 SAT1 DYNLT1 AMOTL2 ZNFX1 MTCL3 NMI ENC1 ITGA3 HELZ2 NHLRC4 ARFGEF3 GOLM1 B3GALT4 GLT1D1 TMEM244 TLR3 PNPT1 IFITM1 NLRC5 GIMAP8 SLC35A2 PARP9 SERPINI1 SPATS2L XRN1 APOL6 EGR2 SNX9 LRATD2 GZMH ZC3H12D IGF2 MAP3K8 SPHK1 EMP1 PTK2 RBM11 SPAG6 GSDMA PDE6H TBX21 CD72 OTOF CTSO OPRM1 GIMAP5 FASLG SKIL COXFA4L2 ZNF391 FHL3 GPD2 L3MBTL3 ZNF221 WDFY4 SP110 COX5A ZNF223 TRIM21 GIN1 ZBP1 SPG21 LPCAT2 LIF FAM110A ZNF597 CCL25 MCOLN3 CDH23 ARL5B ARRDC4 EGR4 SUSD4 OAS2 CHMP5 ZNF768 ABCA1 SWT1 APOL2 EGR1 IFIT3 SLFN12 CTTN CD274 TSHZ2 FGF11 RAB3GAP1 ATP6V0A4 ECHDC3 EPSTI1 PTPRK EHD4 SFTPA2 HERC6 CCNY NNAT IL12RB2 CLIC5 RHOU IGFBP3 HSH2D C3AR1 KIR2DL1 ARHGAP8 IL33R TAPBP RHBDF2 PML PSIP1 TGM2 MT3 PDCD1 DRC4 LYN BST2 HCAR1 RBMS2 DUSP2 IFI6 G0S2 FCHSD2 ZKSCAN7 PROS1 PRR5 FAM53A TMEM119 CMPK2 TMEM229B PI4K2B ALDH2 ARHGAP33 GADD45G SERPING1 SCO2 TTC28 MYD88 TRIM56 AMPH LAMP3 TMEM62 LHFPL6 RBM43 HOMER1 N4BP1 LRRC32 ANGPTL6 MT1E NUB1 APOBEC3A CYP1B1 F2RL1 TYMP GAPDHS MYL10 KIAA0513 HIRA GPC3 CASP1 UNC93B1 FGFBP2 MYOF CDKL1 CHRNA6 TIMD4 APOD CTSS MT1F DAPK1 BATF CPEB2 ENPP2 ZNF239 PLEK2 LPAR3 P4HA2 ITGA1 NAPSA HEG1 CCR5 IRF9 SOCS3 EBI3 CCR1 EGFL6 XKR9 SYP ASS1 IKZF2 CNP LAG3 MLKL PHF11 GZMB CLMN USP18 CXCL10 DGAT2 PDGFRA SOBP TMEM266 TANC2 TNK2 ISG15 GBP7 PLAT TBKBP1 ERO1B SLAMF8 BBS5 TRIM34 NOTCH1 AFAP1 AGRN IPCEF1 IFNG CAPN3 NT5C3A GCNT1 PLEKHN1 CRISPLD1 RTP4 NTNG2 MAT2A CREBRF IFNAR1 HDX SLC30A1 SIGLEC1 KDM7A PROCR HSPA5 GGCX TMEM150A NR4A2 TGIF1 TRIB1 MX1 IL21 CFB CCDC146 DAPK2 CISH STAT2 CIB2 ZC3HAV1 IFI35 IRF4 NFKB1 IGFBP2 GSN ZFYVE26 TTC39B SIDT1 IFI44 ZNF25 B2M MOV10 CDK17 H1-0 SLC6A9 IFITM2 RAB31 CD4 TMPRSS13 SCML1 IFI16 CD2AP NEXN MT1G RAVER2 GADD45B XCL1 RGS16 PPFIA4 LY6E FOXB1 TENT4A KCTD14 ANK3 IZUMO4 IFITM10 EPC2 SRD5A1 MRGPRX2 TRIM25 KIAA1671 RIGI IFIT2 DAPP1 SSTR3 SCARB2 TENT5A LGALS9 RBM45 KIAA1217 RSAD2 IGF1 PARP12 BAG1 BMP2K PODXL CARMIL1 ZNF578 CHAC1 PDE1B CHI3L2 PRKAG2 PARS2 NT5DC3 IFIT5 TTC38 DTX3L CIMAP1B PPP1R1A REG1A METRNL NR5A1 GBP4 SLFN5 ITPRIPL2 CHST12 KSR1 RASGRP3 FLT1 UBE2L6 ZBED2 DHX58 GNB4 SETBP1 COL6A3 SDK2 CRIP2 IFIT1 HELB CERCAM NCOA3 BCL6 ART3 WHRN EXOC6 ELOVL7 PARP10 ENDOD1 PLEKHA4 MX2 ZNF285 SBNO2 SAMD4A TLR7 BMF CD38 IFI27 ATF3 ALDOC PRICKLE1 NKD1 ANXA3 OAS1 CLIC3 NCOA7 STAC3 ZCCHC2 ZNF334 CMTR1 PRR3 STIMATE HRH1 TMTC1 TDRD7 RAB39A VSIG10L FOSL1 TGM1 TNFSF13B CD68 INAVA FRMD4B ATXN3 IFIH1 APOL1 CCDC92 GMPR HSPA1B MT2A TMEM139 CYRIA TCN2 SLC7A11 PFKFB3 NCKAP1 EGR3 WDR86 PCGF5 FILIP1L OASL FOS HIVEP2 P2RX5 NAPA IFNLR1 IFITM3 ETV7 CNDP2 CRACDL IL10 TRIM6 PLSCR1 LRRC3 SLC12A8 IL15RA SLC37A1 RNF213 CA9 FAM241A SLC15A3 ZNF620 ARID5A FBXO6 CYP2J2 IL18RAP RGS1 CCDC71L CCNA1 KLHL34 LGALS3BP TRAFD1 TRANK1 RNF144B CD8A ATP10A PSME1 TPST1 ASIP IL1RN NR4A3 DDX60L HERC5 IL23R KLHDC7B WARS1 ZNF582 CTSL IRS1 RUFY4 TMEM255A STAT1 SAMD9 SLC38A5 TAFA2 MYO7B BCL2L14 ADM2 MYH7 TRIM5 XAF1 SP100 SPR IL9R PGAP1 NECTIN3 DDX60 PPP1R3B IRF7 SERINC2 KIAA0040 PPM1K MYH3 CATSPERG SAMD9L MAN1A1 CXCR4 RBCK1 ISG20 ECE1 ATP9A IFI44L UPK1A PARD3 MDK ADAR GCNT2 SP140L TADA2B TTC21A H4C8 BMPR2 MCUB ARG1 IL18R1 HMOX1 OAS3 OSBPL10 PLPP2 CCL3 SPTLC3 SYNGR2 TYRO3 TNFSF10 FCRL3 APLP1 CHSY3 SEMA7A NABP1 SPSB1 ZNF485 EPB41L3 CDH1 TRIM22 SLC27A2 NR4A1 H2BC5 SCML4 ZBTB43 SEPTIN4 TLR5 EIF2AK2 SPP1 SLC18B1 HM13

Column: NIHMS1912770-supplement-3.xlsx-CD4-ISG_sgRNA_Library-Gene
Caption: guides as controls. The final “CD4-ISG” library targets 555 ISGs represented across 4,579 guides (**Table S2**)
Genes (533): OAS1 SOCS3 IFNAR1 METRNL SLC6A9 FLT1 RAB39A CCDC92 RBM45 ZC3HAV1 IGF2 CFB SEMA7A ABCA1 MYH7 G0S2 PDE1B PML MAN1A1 APOL6 STAT1 CCNA1 CNP SBNO2 EPC2 BST2 NT5DC3 ZNF768 FHL3 OPRM1 RNF213 FRMD3 CCL25 BCL6 FCRL3 SLC37A1 HRH1 ATXN3 MT1G PDCD1 APOL2 GGCX SLC35A2 INAVA GCNT1 TMEM229B ENC1 KLHL34 PPFIA4 IFIT5 EGR4 SCML1 SAMD4A NKD1 ZBED2 IPCEF1 OTOF SPG21 CMTR1 TLR3 RGS1 GOLM1 PCGF5 SPR HERC5 IRS1 EGR2 SIDT1 UBE2L6 ZNF223 XRN1 HM13 TMEM266 TTC38 MLKL OSBPL10 FASLG DGAT2 ARRDC4 LPAR3 CHAC1 STAT2 KIR2DL1 NTNG2 STAC3 AFAP1 PLPP2 ZNFX1 TLR7 CIB2 SIGLEC1 XAF1 REG1A CLIC3 CD72 DOP1A CA9 MT2A CTSS IRF7 PLEKHA4 ARL5B P4HA2 JUN ZC3H12D SPHK1 PGAP1 FRMD4B OASL SPAG6 IFITM3 KDM7A TBX21 RBMS2 DAPK2 TMT1A IL1RN TRIM21 TAFA2 LPCAT2 HELZ2 OAS3 PLEK2 LYN H4C8 IFI35 GLT1D1 ZBTB43 MT1F KLHDC7B ENPP2 IKZF2 CRACDL LRRC32 TNFSF13B GADD45G CLIC5 SLC38A5 F2RL1 RIGI PROS1 VSIG10L LAMP3 IFNLR1 UPK1A NMI MYL10 PRR3 CCNY SLC18B1 RUFY4 WDFY4 SLC27A2 CERCAM FOS MT3 ZNF391 IFI44L TRIM25 IFI6 TRIB1 SETBP1 NABP1 SFTPA2 IL15RA ETV5 NHLRC4 NOTCH1 SCARB2 DAPP1 ZNF132 NAPA FOSL1 ZFYVE26 IL9R IGFBP2 FCHSD2 DDX60L LHFPL6 CHMP5 PRKAG2 NCOA3 ASS1 SLAMF8 SOBP ARHGAP33 APOD IL18R1 PPM1K TSHZ2 TMEM139 NCKAP1 APOBEC3A LAG3 CDKL1 TIMD4 EBI3 ANKIB1 BMPR2 COL6A3 RTP4 SUSD4 ALDH2 PARD3 ARFGEF3 SKIL RBCK1 HEG1 NT5C3A NEXN KIAA1671 GADD45B BAG1 CDH23 B2M ISG15 PHF11 IRF9 TYMP ZNF485 RNF144B FGF11 TMPRSS13 IFITM10 PI4K2B TMTC1 SP100 TENT4A TANC2 TMEM150A IFI44 SP110 SLFN12 SYNGR2 GPD2 TGM2 MCOLN3 C3AR1 MX1 IFITM1 H1-0 PDGFRA OAS2 TGIF1 WDR86 SP140L GAPDHS TENT5A ARG1 TRANK1 TMEM119 H2BC5 HELB SCO2 CCDC71L RGS16 CD4 LIF FILIP1L GBP4 CASP1 DRC4 DYNLT1 LY6E SDK2 SPATS2L CNDP2 EMP1 ANGPTL6 B3GALT4 SNX9 TTC28 TLR5 NR4A1 GPC3 IFIT2 IL18RAP IGFBP3 CHRNA6 PRR5 ZNF285 GZMH MRGPRX2 BATF BCL2L14 BMP2K ART3 APOL1 CXCR4 MCUB SLC15A3 CCR1 RASGRP3 IFIT1 CARMIL1 DHX58 HOMER1 CD274 FBXO6 CYRIA CYP1B1 CATSPERG RASGEF1B GMPR RHOU CTSO RAB3GAP1 IFIH1 IL12RB2 FAM110A ECE1 TTC21A SCML4 GCNT2 ZNF334 NR5A1 SERPINI1 PPP1R1A FAM241A CDH1 DTX3L TYRO3 RAB31 SAT1 GIMAP5 L3MBTL3 N4BP1 ITGA3 ELOVL7 GIN1 LGALS3BP NECTIN3 RBM43 CDK17 CMPK2 PRICKLE1 PNPT1 TNK2 MDK XKR9 RBMS3 ECHDC3 IFITM2 HSH2D CRIP2 SYP IL21 CISH ATF3 CD8A EPB41L3 GSN EGR3 TTC39B TMEM62 IL33R TMEM255A CD68 ALDOC PSIP1 MYO7B KIAA1217 CPEB2 ZKSCAN7 AMOTL2 ETV7 CCL3 GSDMA SSTR3 CRISPLD1 PARS2 PTK2 TRIM6 DAPK1 CYP2J2 CIMAP1B MYOF FOXB1 TRIM22 CXCL10 ZBP1 EHD4 ERO1B EPSTI1 RSAD2 RAVER2 CD38 SPSB1 IL10 ASIP UNC93B1 MX2 PODXL CAPN3 ITPRIPL2 HSPA5 CD2AP MOV10 NR4A2 PFKFB3 SPTLC3 HCAR1 DUSP2 EIF2AK2 LAP3 ZNF620 ATP6V0A4 CHI3L2 PLAT EGR1 NLRC5 MTCL3 AGRN TRIM56 IRF4 ENDOD1 AMPH ZNF25 KIAA0040 TDRD7 P2RX5 LGALS9 PSME1 SAMD9L KCTD14 SERPING1 MYD88 SPP1 HERC6 GNB4 BBS5 NUB1 PROCR PDE6H SAMD9 CTSL DDX60 ARHGAP8 PARP9 GBP7 IFI27 RBM11 MT1E RTCB PARP12 KIAA0513 HIVEP2 HMOX1 NCOA7 PARP10 PLEKHN1 GIMAP8 CREBRF NNAT TRAFD1 EGFL6 COX5A IFIT3 RHBDF2 TMEM244 TPST1 MAP3K8 ZNF221 SLC7A11 WARS1 KSR1 MYH3 SLFN5 PLSCR1 FGFBP2 SWT1 NAPSA CHSY3 ISG20 TNFSF10 ZCCHC2 ANXA3 ZNF239 NFKB1 ANK3 TRIM5 PPP1R3B LRATD2 IL23R PTPRK SRD5A1 SLC30A1 EXOC6 PARP14 CHST12 ARID5A USP18 TAPBP TADA2B LZTS3 HDX WHRN GZMB ATP9A ZNF582 CCR5 IFNG FAM53A IFI16 COXFA4L2 APLP1 NEURL3 CCDC146 ITGA1 ATP10A NR4A3 STIMATE TBKBP1 HSPA1B IGF1 OSM CTTN SERINC2 XCL1 ADM2 TCN2 IZUMO4 ZNF578 TGM1 ADAR HIRA CLMN TRIM34 SLC12A8 BMF ZNF597 MAT2A LRRC3
